Paper: PMC11473111
Source: Rummagene, which extracts columns of genes from supplementary tables. Genes are given as human symbols even where the study used another organism, and not in the table's order.

Column: elife-89701-supp1.docx-1-name
Genes (100): ACSL1, ADAMTS5, ADGRL4, ANGPTL4, ANXA1, APOL2, ARHGEF19, ATF4, ATP1A1, ATP1B1, BCL2L1, BGN, BMP2, BNIP3, BTG1, CAPN2, CAV1, CDC42EP3, CFL1, CLDN11, COL11A1, COL3A1, COL5A2, COL6A3, COL7A1, COLEC12, COMP, COTL1, COXFA4L2, CRIM1, CRYAB, CXCL12, DCBLD2, DCN, DDIT4, DEPP1, DKK1, DUSP1, EXT1, FAM162A, FAM168A, FHL2, FKBP5, FOXO1, FOXO3, GLIPR1, GLUL, HAS2, HILPDA, IGFBP5, IL1R1, KLF9, MAOA, MGP, MIOS, MMP3, MT1X, MXI1, NFIL3, NMB, NQO1, NRP1, P4HA2, PFKFB4, PGK1, PLIN2, PLPP1, PNRC1, PPP1R3C, PRG4, PYGL, RGS4, RHOB, ROS1, SAP30, SAT1, SCARA3, SEC14L2, SERPINA3, SH2B3, SH3PXD2A, SHISAL1, SLC20A1, SLC2A1, SLC6A8, SNAI1, SNAI2, SOX9, SPARC, STEAP3, TGFBI, TIPARP, TNC, TSC22D3, TUBA1B, TUT7, TXNIP, TYRO3, UGP2, ZNF395

Column: elife-89701-supp1.docx-2-Gene
Genes (20): ABHD17C, ATP13A2, CAV1, CTSL, DDR1, FZD6, GIT1, HIF1A, HK2, HSPA5, ITGA3, M6PR, MYH9, NECTIN2, NINL, PDE4D, PLXND1, SLC35A3, SLC35D1, VPS26A
